Paper: PMC6908708
Gene lists read by software from the paper's tables and supplementary files (Rummagene). Names were converted to human gene symbols, whatever the organism studied; row order is not kept.

Column: 41598_2019_Article_54314.nxml--Unnamed_0
Caption: The demographic characteristics of the sample are listed on Table **1**  Demographic Characteristics of the sampleP1P2P3P4P5P6P7AverageC1C2C3C4C5C6C7
Genes (8): C3, C5, C2, C4A, C7, C6, SLC10A4, SLC10A7
